Paper: PMC9733570
Source: Rummagene, which extracts columns of genes from supplementary tables. Genes are given as human symbols even where the study used another organism, and not in the table's order.

Column: LSA-2022-01596_SdataF2.xlsx-Fig_2C-Unnamed_0
Genes (8): BLM, DDX11, MMS22L, OR10A7, POLE3, POLR2L, RECQL5, SIVA1

Column: LSA-2022-01596_SdataF4.1.xlsx-Fig_4D-Unnamed_0
Genes (5): ESCO2, MMS22L, OR10A7, POLR2L, TONSL
